Gene lists read by software from the paper's tables and supplementary files (Rummagene). Names were converted to human gene symbols, whatever the organism studied; row order is not kept.

Genes (12): RBFOX2, SRSF1, SRSF2, RBM20, SRSF5, PTBP1, SF3B1, RBM24, KHDRBS3, MBNL1, RBFOX1, SRSF6
Column: fcell-12-1423553.nxml-TABLE_1-Splicing_factor

Paper: PMC11263117
